Gene lists read by software from the paper's tables and supplementary files (Rummagene). Names were converted to human gene symbols, whatever the organism studied; row order is not kept.

Genes (1663): KCNC1, RNLS, ZC3H3, ARL13B, NKD1, ANKRD29, NCK1, GNS, PLK1, RBM17, FNDC7, CLNK, CARD11, ZNF333, APC, MTG2, PIAS1, LNX2, ABCC2, MN1, ITGA2, HROB, SEMA6B, RNASEL, EIF2S3, NLRP1, DDX24, TGFBR1, CHML, CNNM1, ACTR1A, PI4KA, RAB4A, COL24A1, SIPA1L1, RLF, TRPS1, DENND6A, CTIF, GPR157, B3GALNT2, XIAP, BCAS2, CNOT2, GNG2, KIAA0586, DENND1A, FAM241A, SYNDIG1, SGSM3, TNFSF18, TOM1L2, ALG10B, CALD1, TFG, LSMEM1, POLI, HIPK3, SGPP2, PRTFDC1, SKP2, ARB2A, KRT37, SHCBP1, C2CD4B, EDNRB, LAMC1, TMEM100, CD38, FAM163A, SPIN1, ABHD17B, SETD7, CTNNA1, PAPSS1, CFAP161, MC3R, UGP2, RIPK2, CACNA1D, CACNG1, AMER3, TNFRSF21, TANK, DYRK3, MTURN, TTC8, TNIP2, CCL21, DPH3, C14orf132, SYPL1, ZNF445, DPP4, PPM1H, PRDM10, GSDMC, NOL10, VIL1, CDK5RAP2, CCDC74A, HMG20A, TRIM56, CPA6, MAD2L1, CSNK1A1, TTPAL, ASCL3, CTTN, PTPRO, FGF13, MEGF10, NEURL1B, KCNE2, SPDYE1, NAPG, NSMAF, MEX3C, UVRAG, CD200R1L, EIF2S2, RDX, HPS1, MSH6, RILPL1, TRERF1, ZNF254, PTDSS1, BORCS5, PROK2, LOXL2, MAP3K20, TBC1D8, SRGAP1, ENPP6, MRPS24, SLC16A7, LRRIQ3, SNX9, PAPLN, LRIG1, SORCS1, TRAK1, STK24, MKRN1, TAFA2, MYOM3, NEMP2, RAD18, INSIG1, NCOR2, ZNF543, RPF2, CNOT4, LHFPL5, RALGPS2, RREB1, SLC23A2, SQOR, UBP1, EPAS1, PKDCC, TAF15, LIPN, RESF1, CCDC80, EDDM3A, TNRC6B, ZNF827, CCDC112, NCAPH, MKLN1, FAM168A, SLC5A9, CYRIA, HDAC9, TUFT1, PTTG2, CDC50B, CYLD, FAM222B, NEFH, DCAF7, ASTE1, PHF20, RALA, CAMK2A, ATP8B4, EIF3H, COX6C, GK5, CEP192, BASP1, ARHGEF9, VPS13C, RAP2A, ANXA2, SNRPG, ME2, CREBL2, PDE4B, PPP4R2, RSL24D1, SAAL1, MTUS1, SLC16A6, TSGA10, BCOR, ARHGAP32, NTPCR, LAPTM4B, PGAM4, GPR171, PIK3R6, SLC9A1, MPC2, INHBA, TCF20, COL8A1, CLMN, ARFGEF1, UBTD2, DISC1, CDC42EP3, MRE11, GKN2, RNF111, PPP2R2A, ANTXR2, ZYG11A, CACNA2D1, LRIF1, TMEM252, SPAG1, KDM2A, WDR25, SERBP1, AFF4, CYSLTR2, YAF2, HLA-G, COL23A1, TACC2, PLEKHM3, ABCA4, SERPINE3, GRIA4, GRB10, MTMR14, GPD2, BTC, GXYLT2, MBTD1, NFAM1, CCDC91, STXBP6, RPH3AL, SFMBT2, TMEM154, TESPA1, STC1, FCRL5, QTMAN, HSPH1, CFAP69, EPSTI1, MMP24, PABPC1, CTAGE1, CXCR4, MYB, CEP112, ABL1, SLMAP, NAA60, DOCK4, NABP1, TNFSF11, B2M, C18orf21, NR1D2, MCTP1, KATNAL1, STXBP1, ITPR1, KANK2, ASIC2, AGK, PLXNC1, SIPA1L3, MARCHF1, COPB1, ME3, CMTM8, ASXL2, TMA16, EBF1, SNX30, BECN2, ICOSLG, ARHGEF28, ADAR, SNX19, OR10P1, MTERF2, RENBP, PPM1D, ARL3, LYPLAL1, OSBPL8, STAT3, LGALS9, HRH1, ZNF512, DIO2, STAG2, ZNF565, ATP5MC3, C4BPA, GPR137B, ACMSD, POU2AF2, L1TD1, CNOT6L, FAM3C, TRIB2, TRIB1, GYG1, PCBD1, PLPPR4, DCUN1D5, TAF4, XRCC4, GADD45G, EPHA8, FBP2, SENP7, ATP10B, DMAC1, IL15, MTHFD1L, KAT6B, STIL, MYH6, FOXN3, ZHX2, TTC7B, P2RY6, MAK16, FDXR, CRISPLD2, CENPA, PSPC1, LMO4, RERG, CKAP4, URI1, ADTRP, ALDH1L2, DDX10, DRAM1, MCF2L2, GATAD2B, POMGNT2, PDK4, BATF3, LIMS1, ICA1, KCNJ2, UBE4B, DCBLD1, MTMR2, RASGRP1, GBA3, RAB12, USP35, IRX3, NCK2, CREB3L1, MAP4K4, RHOV, SLC2A13, ERAP2, MUCL1, ARID1B, NUBPL, CYP3A4, USP6NL, WAC, KCNJ13, SLC46A2, AR, PTPN23, SLC25A4, DYNAP, CHD6, ADAM28, PRKCQ, BRIP1, TESK2, NID1, UROD, RETREG1, CNKSR3, POPDC2, SAMD4A, GOLGA7, VRK2, PPP1CC, GOLGA6D, ZNF473, CST1, EED, MAF, CFAP20DC, CERT1, GALNT2, SACK1C, NFIL3, TMEM38B, TARP, SLC26A3, SLC44A1, OTOL1, TBC1D12, EPDR1, CCDC83, HSD11B1, OSTF1, NENF, TM9SF4, CCL20, LRRC8D, INCENP, KANSL1, CEP135, LCOR, SERPINA10, PPIAL4A, PLEKHA5, KCNK10, PSMD12, TPK1, COX4I2, SPMIP10, MXRA7, FAH, DNAJB7, MCTP2, NMNAT3, AP5M1, IFNGR1, HOOK3, ZBTB38, PRCC, ARHGAP35, ANXA1, LAMA4, PFN2, HOPX, RIOX2, PIGZ, PLN, COA1, HAVCR2, SLK, MTFMT, FRYL, PTEN, STAT5B, NDUFAF2, RNMT, BMP2K, ICOS, NEU3, RBPMS, GRAMD1C, PGGT1B, COQ6, TLK2, NETO2, FXYD4, ADGRL2, DNAJC6, PDE4D, BCAS4, RSU1, RAD51B, OR4F17, NEK11, TMEM266, ZDHHC14, CIBAR2, CYRIB, PDE8B, ZNF292, ATXN1, FADS3, PRELID2, KLF4, ABAT, PLIN2, LOXL4, PRDM1, SNX29, TMEM217, GMNC, GK, TMEM184B, MXI1, ROS1, THBS1, TGIF1, HTR2A, MCCC2, MCOLN2, TINAGL1, ACAT2, RUBCNL, MAP3K9, PPP2R5C, DUSP4, DKK3, SND1, TSTD2, XRCC5, SNRK, ZNF407, PTPN2, HIBADH, CCL23, KLC1, CGA, GRIP1, ZNF410, ASAH2, ENSA, TMEM67, STPG4, ANKHD1, AZIN1, DIABLO, DGKG, VXN, CAV3, FAM110D, SUPT20HL1, SMIM20, GALNT1, PSMB7, ETFB, MAPK11, PPP1CB, PSMG1, TGFBR2, MYSM1, NCKAP1L, MAP3K15, PAK2, ADGRF1, RASA2, PMEPA1, VAPA, SKOR2, IL37, CELA3A, FAM174B, HERC1, KBTBD12, COBL, PLA2G4A, SMIM19, FGGY, SCYL3, CYP26C1, EPG5, CLEC2B, PIK3CB, SPATA32, RHD, PLD1, TLNRD1, PARP12, TSHZ3, KCNJ15, ZNF521, TMEM135, TRAPPC13, PDE8A, AFF3, EGLN3, ALDH8A1, STAG1, SGCG, SMG7, SLC60A2, KCNMB1, PNMA1, LRRC63, PFKFB3, SLC35F2, KIF13B, DRC11, PFDN5, ELK3, SRSF5, ARL4C, ZNF281, MTMR3, HABP2, CTDP1, FGL2, F13A1, PTPN12, LRCH3, ATP2B1, FAM76B, MTHFD2L, TNIK, LIMK2, UCHL1, XCR1, P2RY1, C1orf21, GRSF1, PSMA1, ACER2, PKIG, VANGL2, SNX27, ITIH5, RNF13, MAPRE2, VGLL4, SLC66A3, FH, PPP1R3B, CYP7B1, RNF24, BCL2L13, SMARCC1, GSTA3, CD5, SP140L, FBXL4, LTBP2, AGR3, RHCE, ACSL4, CD200, AGO3, PICALM, PPP4R1, CHST2, AGPAT4, MMD, CXCL1, SESN1, KCTD12, IRF4, RDM1, EXT1, PRDM9, ADRA1D, MGST3, KLHL7, MFSD2A, INVS, IL36G, CRIM1, DYNC1I2, NREP, ANO4, TNIP3, PPP1R3A, WDFY3, TGFA, AP4S1, STARD13, FGFR2, CUBN, GALNT10, CENPP, GRAPL, HEATR6, MET, CLPB, L3MBTL4, MAPK10, FHDC1, FAM9C, IL6, KIF5C, MPZL1, HMGN1, MUSK, CBR4, NOS2, ENPP2, RNF182, LRFN5, FMNL2, BRAF, KIAA0319, TMPRSS7, HMHB1, USP33, PRPF40A, MORF4L1, IFNAR1, DMXL1, KCNK13, FNIP1, SH2B2, CH25H, AFAP1L1, CDC27, NIPAL4, CEMIP2, SH2B3, LRRN3, SEC31A, RGPD3, UBE2U, TSKS, CLINT1, PRELP, COL16A1, GMDS, PPP3R1, PIGY, CUL3, NME8, SSBP3, PLAGL1, VLDLR, ITGB3BP, MICU2, BCL6, BRD3OS, CRACR2A, PLGRKT, COL15A1, PTGES3, FABP5, KCNAB1, AP3B1, INTS6, MAST4, USP8, PANK1, ACOXL, SLC30A5, ARSG, SESTD1, STK32B, ACSM1, ANKS1A, AGA, FGF7, ZNF644, BMPR1B, CCDC22, MME, IL2RA, CHN1, GALNT4, RASA3, PRPSAP1, RPTOR, GLIS3, PNPLA8, DNAJA2, RAI14, NRP1, MARCHF6, DCDC2C, PAN3, PARP8, EVC, PTGER4, SLC16A10, TAOK1, SSTR4, TPM1, AVL9, SSUH2, USP24, FRAT2, MFSD6, TCF12, MRPL15, KCNS1, SLC8A1, EDC3, OPRM1, PNRC2, NRXN3, ZNF350, AUH, MGAT4A, ETF1, DLC1, NRIP1, LRRC17, SLC22A23, AMOT, ITGA2B, E2F7, BCAT1, PKD1L3, KANK1, NEK7, MINDY2, BMAL2, BCL2, MFAP3, GNAQ, FAM193A, DCLK3, PDCD6IP, AOAH, TCIM, AHCYL2, LRCH1, MTRF1L, FOXC1, PURB, TRIP12, CUTC, SNX18, FABP7, TMEM87B, TSPYL5, ATP2C1, RNF103-CHMP3, WWOX, PTCRA, GFRA2, ZNF618, SLC25A28, PRPF18, R3HDM2, FASLG, CD163L1, GYPC, STIM2, ACTL8, MBOAT2, VPS13B, NAT9, TMTC2, FAM185A, PTPRD, WDR17, TRIM16, VCPIP1, TJP2, CLEC4E, HDAC1, USP12, RGS1, CASP10, CBX6, RASAL2, IL7R, SENP5, APBA2, MRPS23, PAPOLG, NFRKB, PPP2CB, SBF2, CNTNAP5, IKZF1, PID1, TFAM, TNIP1, FARS2, ZFP64, GPBP1, STK26, SLC35D4, C9orf72, PRDM8, AKT3, ZFAND3, RNF19A, TIAM2, GADL1, SHOC2, TARS1, TSHR, MAP7, ECT2, FYN, TFDP2, GNA12, ITGB6, ZCCHC7, SMAD6, NRG1, COPS8, PLEKHA6, FAM124A, UST, SMAP1, BRD1, DAP3, MYCBP2, LOC728392, HEATR5A, MAT2B, KIAA1328, HPRT1, STAT4, ZBTB16, GPATCH8, UBXN11, IFT52, GPR174, RAPH1, SLC39A14, IMPA2, HDAC4, TBC1D32, CEBPD, SHTN1, JARID2, TRIM33, ARHGEF37, DYNC1I1, SLC2A3, CDK14, YAE1, DNAJC27, C6orf58, AFF2, UXS1, SSPN, MAP2, RAB24, KCNN3, RIC1, CTNNB1, KAZN, VSIG1, GNB5, ARL14EPL, BMERB1, CAB39, PKNOX1, MAP3K7CL, IGF1R, CCN6, KIF5B, ARF3, SAMHD1, AGBL2, ZC3H12D, SLC25A6, RBM25, TVP23C-CDRT4, ITPR2, NTM, NEDD4L, WAPL, LY86, SYT10, SOD2, TSN, GAS1, RASGEF1B, ACSL3, SCYL2, MIB1, FSTL5, MAPRE3, TBC1D5, CD2AP, POU2AF1, RFX3, SERINC2, PDGFC, PHIP, MTAP, IDH2, C13orf42, TBC1D1, SPDYE3, ACTL7B, FNDC3B, RUSC2, ITGB1BP1, OR2AT4, NRCAM, HERC3, FCHSD2, AP1S3, CYP26A1, SIRPB1, CAT, C2CD4A, CCKBR, PYGL, NRXN2, ST18, ADAMDEC1, MTNR1B, VAC14, CYTH1, CST9, ZNF516, COL1A1, CEP350, OCRL, MBTPS1, TMEM45B, TAL2, SLC41A2, NEURL4, SPRY1, STK3, SLC1A3, PRPF39, CHRNA1, ARFGAP2, CPEB4, PRDM7, KCNIP2, IGF1, ATF7, SLC9A9, HERPUD1, MARCHF3, OXNAD1, QKI, RAB29, HDLBP, ESR1, CHGB, IFT81, SOS1, BET1, ACTR2, SLC2A7, GXYLT1, RHBDL3, GRHL2, RNF216, FAM216B, MCM5, PTGR3, SGIP1, FZD7, CSNK1G1, ITGAV, UTRN, SLC2A9, SERINC1, LRMDA, TLE4, ABHD17C, RHOB, RARB, ACBD6, POLR3GL, SLC6A3, ZC3H12C, PPP2R5E, RNF121, RBPJ, UBE2E3, ANKRD12, FAM13A, CLIP1, CD82, FAM184A, CACUL1, PPFIA1, ADAM32, ABTB3, PLCB4, KDM4C, ARID5B, PREP, PPM1A, ARAP1, DNMBP, RIN3, RPS13, ANKRD6, ATP5MC1, RUNX3, CENPC, ATXN10, NPLOC4, MINDY3, ARID2, TMEM163, UBE2E2, IL12A, FNDC3A, SEMA3C, HDAC8, STX6, TES, LGR4, RUNX2, ABI1, PCCA, RASSF2, TMEM106B, CUL2, XKR8, PTPRS, SMAD2, SLC12A6, CYYR1, PTGS2, SPMIP7, SLC9B1, RASGRP3, TDRD7, TLE1, MRPL46, RGS10, WASF2, EXO1, HTRA3, ST8SIA4, RNF145, SCML1, RFK, TSEN15, SMC5, SCLY, CLEC7A, AMOTL1, ATXN2, NEDD4, KITLG, IQCB1, GSK3B, PPFIBP2, CALN1, DAP, PFKM, ARHGEF6, C22orf23, KYNU, ZNF710, COP1, GPATCH2, MARCKS, LNPK, HEG1, KPNA1, TMEM255B, ABCA1, LRRC20, SPECC1L, GRIK4, TMEM39B, EPS8, RBFOX1, IL4R, LPAR1, LRP1B, NECAP2, CLPTM1, MYOM1, ELL2, SPDYE8, RBPJL, VCAN, CSGALNACT1, STAC, JUN, ATP6V1C1, SMNDC1, DMXL2, ARL14, TFRC, REN, PPP3CB, YTHDC1, MS4A2, TRAPPC9, LAPTM4A, FFAR2, COL1A2, SCAF8, CDCA7L, SLC39A8, RTN1, PHF3, INSR, APOBEC4, CASP4, CCDC185, PTGIS, RBM4, SUCLA2, C1orf105, NBPF6, NXNL2, LPAR3, SLIT1, SGK1, UBXN2B, KIDINS220, PRKAG2, PHACTR4, CTTNBP2, LPP, RAPGEF6, ABCC4, STT3B, RPL32, PFKFB2, HNRNPM, PPP1R17, ZBTB17, RYBP, MEPCE, IPMK, PRKAA1, UFM1, EPHA2, MAGOHB, SCGN, LIMA1, ELF1, ATP1B3, FOXO3, TCF7L1, PAMR1, DYNLRB1, RSRC1, S100B, OPN1MW, SERPINB8, TFDP1, SIPA1L2, MPRIP, ZC3H7B, RAD9B, ALDH1A1, DIPK2A, LRRC70, PLOD2, MAFB, MRPS6, FUBP1, HK3, VPS41, SLC8A3, CACNA2D4, SLC51A, NT5E, ATP6V0A2, TRAF3IP2, GPR37L1, IFT57, E2F5, RBL1, FAM50B, RANBP6, PPFIBP1, TC2N, PRR16, ARNT, ISYNA1, CFAP36, FADS1, TMEM68, SUPT16H, RALGPS1, SC5D, STK17A, GHRH, MAP3K4, NAP1L1, CBX1, ARHGEF11, ZNF654, NPVF, PNN, NDST3, STK4, SGMS1, BTG1, NRP2, GADD45A, FGFBP1, PARK7, SAE1, RAB10, EHF, PLAC1, HINT1, TTC39B, GARIN2, FZD1, SP140, RBBP6, OR4F29, DUSP16, DDX3X, PSMA3, TANC2, MARF1, CTSC, TFCP2L1, HS6ST1, CPQ, TP53RK, KREMEN1, NBPF11, TNS3, TEX2, ABTB2, FEZF2, EDN1, SLC15A5, ZBTB18, SAMSN1, PDE1C, CD80, ABLIM1, LRP12, BBS7, UBLCP1, PRKAR2B, PKIA, DYRK1A, C9, NNMT, OXGR1, TOP2B, ARID4B, CNGB1, TFPI, DTNBP1, RGS2, TTBK2, PPCDC, TMEM232, NYX, PLEKHG7, RBM33, ANO6, DAW1, MINAR1, MRPL14, SSBP2, TEC, RICTOR, SEZ6, DNAJC18, RCN1, PLEKHM1, KCNS2, FBXW11, SEC22A, SHROOM4, SH3PXD2A, CFAP61, ZNF770, SCN8A, TAOK3, DLG1, CLIC4, CAPZA2, BHLHE22, TENT5A, ADORA2A, CREB1, XPO6, ADAM17, ST3GAL2, DUSP10, ZPR1, IL31RA, NT5M, KIF14, PLCL1, CHST7, MITF, EPC1, UBE2J1, NINJ2, MACO1, PWP2, ETFRF1, PSD3, GJA1, ADGRV1, TMEM158, OCIAD1, HLA-DRA, NRXN1, EGF, GBE1, IRF6, CREBRF, LCTL, YTHDF3, HDGFL3, ZSWIM6, CUX1, TTL, SENP2, ATG16L2, MGLL, UBR3, NPEPPS, KLHL38, CA12, LRRC4, SMCHD1, SPDYE2B, CCDC71L, CLIC5, WDR70, TIMD4, CDC42BPB, PLPP3, PKD1L1, TXNDC16, UBE2E1, ENO4, KCNQ3, CXCL13, MYLK4, CCNH, PIK3AP1, TMEM229B, PCTP, NR5A2, R3HDM1, SNRPE, EPHB2, FYCO1, STK17B, PEAK1, MEF2C, CDA, OTUD1, MAPK8, NFAT5, PAQR3, PCSK5, TACSTD2, SPPL2A, PLTP, ADGRL3, ABCA13, NAV2, SLC46A3, P2RX4, CHMP3, SETMAR, ATP5PF, CCNA1, THAP1, MGAT5, BICC1, PHF12, DLK1, TMEM225B, CPSF6, PRORP, GRK3, TPST1, TRIM13, IFIT2, SERPINB2, PLD6, SAV1, EIF2AK4, SPARCL1, NANS, AKR1C1, ZFAND5, RAB27B, ABCA8, ITSN2, ZMYM2, TIPARP, RSF1, ZNF438, TMEM168, DDX60L, DNTTIP1, PPP4R3B, TRAF3, GPR135, BCAS3, TNPO3, SCN11A, HSPA13, TSPAN3, HMGN5, CBLB, IFNGR2, AP3M1, FTHL17, FIGNL1, RASGRF2, RFX7, EFNB2, CHRNA7, COL21A1, SNX33, FAM124B, NPR3, FOXP1, EXOC6, BTBD3, DERL2, LDLRAD3, ERGIC1, CERS6, SERPIND1, ANKRD17, MMRN2, KLF9, NUDT13, RHOH, B4GALT5, COMMD9, CAST, SLC9A2, FBXO38, GLUL, TRIM38, EOMES, LARS1, INSYN2B, CLSTN1, MAB21L2, RASGEF1A, ZFAT, NIPBL, TMEM125, YWHAZ, GULP1, DAPK1, RBMS1, TGM5, PCNX1, ZFP36L1, SLCO3A1, ATP5F1B, MYO18B, FSD1L, KMT2A, CLDN24, OLIG2, FXR1, DNAJC3, RFPL1, EPHA4, ROCK2, ATP4B, BCL2L11, DDAH1, SMIM18, SOCS5, A4GALT, GALM, NAMPT, FAP, PRKCE, PROKR2, TAF2, FBXO25, MVD, SEMA6D, DLGAP1, RASSF6, TMC1, DYNLT5, ZNF280D, BMP10, MARCHF8, IDO1, TNR, CPNE8, PBX3, CDYL2, KTN1, AASDHPPT, CC2D2A, MAP3K1, FMR1NB, C1orf52, YIPF4, LACTB, CD55, APOBEC1, DCUN1D1, DUSP5, PPA1, CDH26, DCT, PRSS3, RNF130, NR3C1, ZMYND8, ADGB, ELMO1, EMB, SDCBP, PPA2, ZFHX3, AGFG1, RIN2, RGS6, ABCB5, MEGF9, DLD, CAPG, ZBTB10, PLXDC2, PCSK1, OR4E2, CPLX3, LARS2, UBE3A, GORAB, SELENOT, CFL2, LYRM1, EVI5, RERE, TRIM44, KATNA1, NET1, PAK6, ARMCX4, EIF2B2, RNF150, KCNJ10, CHST4, AKIRIN2, CDKAL1, UTP25, ATXN7L1, DNAL1, GMPR, IL1R1, ZC3H13, GJA3, RAP1B, ADGRG7, EEF1E1, CDH19, HS3ST3A1, ZNF609, CDADC1
Column: cr20161x8.xlsx-2P_MTPP_spec_Ew-Unnamed_13

Genes (318): TMEM52, VEGFD, LYVE1, CA5A, LAMP3, COL14A1, TGM6, LYPLAL1, GCSAM, H2BC11, FLT1, TNRC18, SHQ1, TSPAN1, EGF, PDCD6IP, CTIF, TNNT3, MYBPC1, TREH, EDN3, GABRD, RPH3A, ANO7, WNT6, LFNG, DTX1, FAM9B, CEACAM1, ETV3, ARAF, GATA4, GINS3, ZNF175, BAMBI, SLC29A4, TUBGCP3, HABP2, CLIC6, KCNMA1, WNT7B, PPP1R12B, PRR5, DIRAS1, KCNJ2, HLA-G, KRT81, OAS1, PSD2, SLC13A3, CADM3, ZNF430, ATP1B2, LRRC20, TMEM131L, RBM20, ZNF184, CD3G, CEBPD, CD1C, SLC9A4, ATP8B3, MAF, RGPD3, CFAP20DC, SULT2B1, PPP2R2A, TOX2, RAB37, APEH, UTP6, SLC2A10, CARD11, TPPP, DLGAP2, DYNC1I1, IGDCC3, PNPLA3, DLEU7, C8orf34, ZNF213, CKM, RAPGEF4, C1QTNF8, CHDH, NDNF, PROP1, ACKR3, THSD4, GRID1, IFNA1, CD2AP, NRG1, EXT1, CAV1, NOS1AP, MIMS2, NDUFV1, GAS6, DBN1, POU4F3, THOC3, DCN, IGF2BP3, FCGR1A, UACA, ADCYAP1, PYY, TNFRSF21, MYADML2, EEFSEC, ZNF185, SPDYE8, MLN, BCOR, SCPEP1, TSSK1B, SARM1, HPN, SVIL, OR10K1, FOXE1, COL15A1, HLA-DQA2, WDR3, ZSWIM9, CDKN2B, HEPH, CRPPA, GRAP2, NAPA, FAM156B, IFNA2, MSI2, SDC2, HPS1, CEACAM21, SPATA6L, ATP5MC1, OR3A2, NRXN3, SLC25A10, RBM19, HMCN2, NR5A1, ABHD5, LRP5, WWTR1, CNGA3, SYNJ2, GATA3, PRLHR, FGF1, FMOD, C5orf52, ANK1, ZNF251, RBMS1, ZNF703, RAPGEF1, STON2, DLX4, OR7D4, CTSF, RGMA, GRB10, ASB9, NEUROG1, SPATA31A3, INSIG2, CNGB1, PTK2, SCN2B, CERS3, STH, SCUBE1, HLA-B, ZFP36L1, PHACTR1, CHD7, CMKLR1, GCNT4, GTF2A1, DLG5, MYOG, EFHC2, TMEM14A, SYNE2, DMRTA1, PDE6B, BCL9, IRS1, PLEKHH1, OTOA, KRTAP5-11, GABRA4, TSPAN12, ZNF92, STMND1, PPP1R17, OVCH1, LRRD1, REG3G, SYT8, NBPF3, ARHGAP29, SLC66A3, SYPL1, PRXL2B, MISP, MSN, KCTD1, MRPS22, ARK2C, PRRX2, ACTL9, CTPS1, SDK2, SPTB, ONECUT1, ZNF469, NAB1, PLCL1, POU2AF2, MRM1, PLXNA1, PALM, ZNF316, CBX7, CACNG4, CCDC190, CTNND2, TCP11L2, OXGR1, NARS2, EEF2K, ROPN1, SLIT1, TLE3, AK5, SRSF1, ATXN10, TLCD5, CLUH, EEF2KMT, CBFA2T3, TP73, ATP6V1C2, BCL2L10, LTO1, DRD5, DLX3, SIX1, ADRA1D, FGF13, WIPF3, EYA2, KRTDAP, PLPP7, DIP2C, HAUS7, FRG2, RNF17, BMX, ZBTB18, WFDC8, CMBL, KAZN, YES1, TRIM45, FAM20C, PBX1, ZNF32, AK8, MAP2, SDC3, ZNF335, TENM4, MTAP, MACROD1, ZDBF2, IRAG1, MYT1L, ZNF311, EIF2S2, TGM3, SNRNP48, CTR9, COL6A3, PARP11, RRAGC, MEOX1, KIF19, IL17RB, FAM90A10, PNLDC1, FOXD2, FFAR2, C16orf78, AAR2, KCNK10, KLHL38, DLGAP1, C2CD2, JPH3, GGACT, MCF2L2, LTK, ELK3, CHD6, CYB5B, PLEKHG4B, CD40, NFE2L3, IL20RB, ANOS1, PLEKHA7, GDF7
Column: cr20161x8.xlsx-2Q_Mb_spec_Ep-Unnamed_13

Genes (415): SPDYE8, NXPH1, EFHD2, OR2V1, SRD5A3, TMEM263, PLS3, SLC17A7, EXT1, RTP1, CBFA2T3, ANGPTL2, CDK18, CASQ2, SLC22A23, ENTHD1, RIMOC1, LRRC30, ASAP1, SMAD3, KCNC3, SHB, ADGRF1, APOBEC3A, IQSEC1, TSPAN6, RMI1, NBL1, ST8SIA1, C1QL2, ITSN2, FBRSL1, TRIM54, CDH20, SLCO4A1, CCT5, CLEC19A, PSMA5, MDGA1, UBE2W, TTBK1, TMEM130, ECE1, BUD13, VANGL1, ENPEP, TMEM181, VPS25, TARBP1, ARHGEF3, HEY1, KIR3DL3, ITGB1, UTP6, PDGFRA, SLC22A3, FEZ1, NRG1, RGMA, ZNF213, GSDMC, PARP4, MCFD2, PROK2, CTCFL, DNAJB2, CDH22, NEO1, KCNMA1, HRH2, GNB1, ATP5MC3, TLE3, MAP3K10, EGLN3, HECTD2, COL11A2, DLX4, CNTNAP3, IER5L, SLC6A7, BRSK2, ZNF777, ADRA2A, UNC13C, LZTS1, FOXI3, TNFRSF8, ACTL9, NDRG4, MARCHF4, DENND2B, NGF, SHC3, RXRA, SYNE2, TSEN2, KLF13, ANKH, LRRC32, VWA3B, TTLL6, ATP5MC1, F3, RGS20, CA6, HIPK3, TSPEAR, ZFYVE9, MMP3, FOXD2, NOS1AP, LHX1, TRIB2, HEPH, TCF7L2, ACVR2A, CCR7, TAL1, LIMCH1, C11orf87, CNOT12, ASCL2, SNRPF, PRRX1, ATP2B2, HTR6, PNOC, HECW2, SEMA4F, DLGAP4, CCNF, DRGX, LRRC52, BRF2, SRPRB, KCNK13, CADM3, AQP9, GSX2, SLC14A1, KCNJ4, MUC4, NPAS1, BEAN1, MAP3K4, CD83, LMO2, COG2, C10orf67, NMNAT2, SHISAL1, MYT1L, CDC42EP4, NPAS2, LAT, SLC9A2, NRG2, NEFL, RSPO4, SLC1A5, SH3RF2, PAQR9, ZNF532, NANOS1, SERP2, PHTF2, C19orf12, MB21D2, CTBP2, ZNF518A, BCDIN3D, VSX2, ANKRD30BL, ARC, NDUFV1, RCOR1, NRP1, CDC50B, ASAH2, UBAC2, KRABD3, NFATC2, CD300LG, RAP1GAP, NFXL1, SPTBN1, RFC3, RASGRP1, KCNA10, EGR3, RALGPS1, CCDC124, ATOH8, ALDH1A2, KDR, RNF152, ADAMTS8, ZNF232, MOS, RAB3IL1, CHGA, ASPNAT, CYS1, FOXD1, MYPOP, PPID, ABCC9, POU4F2, RAMP2, TMEM215, TWIST2, TMEM170B, ZNF875, ACOT7, KRR1, ESRRB, PPP1R12B, OPA3, E2F5, ZNF114, CAMK2D, POP4, PLEKHG6, ALPK2, ARNT2, TNFRSF21, CYP26A1, FNDC10, THPO, GALNT11, MAF, MAFA, PLA2G5, CRYGN, SSR4, TBX21, CD70, ZFPM1, ELK3, TNC, MTMR11, MCTP1, TLX3, LTBP4, SEMA6D, LGALSL, PTGIS, CEP162, ZNRF4, KLHL38, MTFP1, ENOSF1, MYEOV, CHST1, B4GALNT3, COPS8, SPTA1, PCSK1, BTBD17, COL15A1, IER2, LTBP1, PRKCA, HELT, ATF3, CPXM1, IGF2BP3, CUL5, MID2, SLC46A2, BAIAP2L1, SPINT3, FOXB1, HTR1D, TMEM114, TIAL1, RGPD6, RYR1, EMP1, PLXNA1, KAZN, ACAD9, SMYD2, IFNA14, OR7A17, KCTD15, UBASH3B, RPGRIP1, GSX1, C11orf91, POLG, RASGEF1A, CHN1, CYP3A4, LGALS3BP, SIRPG, SAMD9, NUB1, S1PR3, FIGNL1, ATXN10, PRELID3B, ANK1, OXGR1, KCNF1, OR13J1, PHACTR3, KCNQ2, ITGA11, POU3F2, PIM1, ASB18, EPB41L4B, ZIC4, CLK4, AKAP17A, DUSP9, RAPGEF4, PLLP, TFAP2B, GFRA2, E2F6, LRTM2, MGAT3, EBF1, POLRMT, OR6S1, SCG3, GINS3, ACVR2B, PSMD6, SOX13, MAFB, TSKU, NEK10, ZNF596, NHSL3, PELI3, C7orf33, SLC15A5, RASAL1, IL17REL, MT4, BMP2, AK8, NEK2, BMERB1, EPB41L1, CLDN23, PGM5, MAST2, MLXIPL, KRT3, ERRFI1, SRCIN1, RNF43, RAMP3, LIN28B, SMNDC1, TIMP3, HSPB8, COL8A1, DNAI1, PRF1, RIPK4, CIMAP1D, GABRP, BCOR, STT3B, RAB21, AUTS2, HCN4, TMEM17, CCL20, LHX2, GALNTL5, PARP16, DOCK9, CACNG6, QKI, CHDH, SMOX, TM4SF4, TBX3, NPTX1, HSD17B2, SFSWAP, ITGB6, NKX6-1, RPH3A, DMC1, DEK, SEZ6L, CHRDL2, CSNK2A3, TRIM31, MCUR1, ACSM6, EID2, KIAA1217, ZNF648, BHLHE22, PPY, CFAP263, TSPAN18, COL4A1, NLRP1, TNR, BCAR1, EML6, ACSBG2, CEPT1, CCDC8, NR5A1
Column: cr20161x8.xlsx-2R_MIFNg_spec_Ep-Unnamed_13

Genes (594): PPP2R2A, SOBP, SPAG17, SERP2, LRRFIP1, ZNF507, TEX26, LDAF1, KIF26B, TSPEAR, ASPG, NRG2, HPCAL4, RAP1GAP, DSCAML1, RNF112, EFNA2, ARHGEF19, ETS1, CHST4, CLC, NDFIP1, MAPRE3, TIMP3, PAX6, HMGCS1, GRIK3, CD81, NELFCD, CCND1, METAP2, SHISAL1, PROK2, HTR1D, LMX1B, MAF, OPTN, CMTM8, DUS3L, CACNA2D2, TAX1BP1, CELSR2, DPF1, NAGPA, PXDC1, ZNF326, OR2S2, CCL4, ACSM5, FOXD4L5, ALX3, RIMS3, PLA2G1B, GNG4, STK32C, PHLDA1, BNIP3, RNF222, MMEL1, SLC44A5, EFHC1, ATP2C2, CLEC19A, DYNC1H1, ABCA4, H2BC11, SLC24A4, TLE3, IFITM10, MYL4, SCN4B, DEFA4, DMBX1, SCNN1G, EMX1, CXCL17, ANKRD29, GPRC5B, CDHR3, SGCB, UGCG, AQP12B, PLEKHG1, RYR1, ASAP1, LRP4, CHRNA4, TECTB, KCNF1, SMAD3, PRDM11, NTF3, SHQ1, AQP1, ASB7, RAB32, ZNF641, BLCAP, SOX8, RFK, DHX15, IFT27, EPB41L1, GPR39, GPR143, TEAD1, OPALIN, H4C8, HAND2, TIAM2, GPR156, ZNF280B, ANK1, SH3RF2, OIT3, C10orf88, GALNT12, SLC35F6, SH3BP4, FBXO38, SSB, ADCY5, NR5A1, QKI, ZNF133, RRAS2, MUC21, GJB5, CTAGE1, FAM149A, AGAP1, CCNJ, ADCY1, METTL22, CARD14, LRRC55, CLTRN, RHOU, SLC35F3, ADAMTS13, DNAH17, CTRB1, SPTBN1, LHFPL4, PITRM1, BMAL1, TMEM131L, PGRMC1, CHST1, DEFA6, INSIG2, MSI2, ONECUT3, CEACAM1, FAM163B, SDK1, TSPAN18, CAPN13, FCGBP, SYT7, RGS8, EEF2KMT, AHNAK2, UTS2R, PRAME, CDC50B, TNFSF14, PRCD, RGMA, PODXL, GNAS, PNMA6A, CD53, STX2, N4BP2, KIAA0232, RGS3, TMEM174, PARM1, TSPAN32, MAL, NXN, IGSF3, STAB2, KCNA6, PRR18, MYH10, ASB13, REEP1, EFCAB6, IMPDH1, HIGD2B, ABHD5, ASIC4, ADCYAP1, BSX, TUBE1, EXT1, FBXO39, INSYN1, SYNDIG1L, NEDD4L, VASH2, NEURL1B, DCLK2, CRYAA, MTUS1, GINS1, CHDH, NUCB2, IL33R, GALR1, ATP12A, ACHE, PLAAT5, CYP2D6, USP7, KLHDC8A, DKK2, SOX17, ROBO3, AHDC1, PARP11, PIK3R1, KCNIP1, SETBP1, IFFO2, ABO, KLHL31, PLEKHH1, HSPH1, CD7, IRF4, LRRC59, GCOM1, FGF6, CFAP418, CALM2, KDF1, ZNF594, RYK, CACNG2, COMMD2, ANKH, LINGO1, PNMA8A, FOXE3, HRH1, GSE1, SLC9A3, TRABD2B, COL5A1, TLX3, PLCL1, COL6A3, LYPLAL1, PLEKHA6, PCSK6, DEGS1, NAV2, RASL10B, PCDH1, KCNA10, OTUD3, EIF3D, SCUBE3, SPECC1, HTRA1, GALNT2, CPNE5, MOG, CNGA3, TNFSF11, FIS1, VWA3B, MYO1H, WNT5A, TOX2, ELOVL6, BIN1, MSX1, ARAP3, ITGA2B, SRL, RFX8, BHLHE23, PPP1R13B, CHPF, DEFB136, HNF1B, SV2B, EBF2, CLDN3, CD96, TRPM4, ZNF536, OR10K1, LRRC32, IGF2, TMEM218, ARHGEF1, KNCN, PDIA6, PAX2, CTNNB1, CMKLR1, EPCIP, IGF2BP1, TMEM130, NDUFV2, CEMIP2, WNT9B, MCF2L, EPN2, NYAP1, SPMAP2, RXRG, ARHGAP23, KCNK10, MMP13, ARC, LMO2, C5orf15, LRFN3, UBE2E1, BARHL2, CHD7, MOGAT1, CBX7, WASF3, ANXA13, SEPHS1, ARHGEF25, NCR2, ADORA1, SYPL1, CD8A, EPHA2, BMP2, FBRSL1, UCK1, ATOH8, FRMD6, CHST15, RBM33, SULF2, GTF3A, RFLNA, RBFOX3, GPATCH2L, UACA, SIM2, HIPK3, LYZL1, FAM110B, CYP11A1, HS3ST2, GFRA2, NKX2-6, KCNH2, ALPL, C3orf18, LRFN2, WSCD2, TNS4, HSPB1, EGLN3, ZNF706, YKT6, CDH20, SNRNP35, C1QL2, MFNG, LHX2, CAMK2D, IKZF3, ADGRB2, TBPL2, IL16, CACNA1E, CDKN2B, SSC5D, CDCP2, TRIP13, NEURL1, CD70, PTP4A3, PDYN, PDGFRA, KAZN, ADGRG5, RAB25, CASZ1, MAPK8IP2, FAM50B, CLPTM1L, SLC45A1, ATAD2B, HRK, SLC44A3, ARL4C, SCML4, GARIN1B, CLDN1, PXYLP1, LIN28A, FOXP4, TNC, CYP46A1, MAS1, FA2H, RIC8B, LRRN2, B3GAT1, ADGRB1, PLD4, PXDN, PFKP, CENPV, CPLX2, LHX5, PPP1R12B, ATP2B3, CCNP, PRR5-ARHGAP8, TNFRSF25, MMP28, WNK2, CST7, ODF4, SYT6, TGFA, LRRC74A, USP30, RTCB, VSTM2L, FLRT1, SYT17, RPL37A, ZDHHC7, RAB37, SLC9A2, BDH1, SV2C, EBF3, UTP25, SEC14L5, DLGAP2, TLX1, NOX5, BCAR1, WDR1, RCOR2, MTMR14, NKX2-5, ADAM12, FOXL1, RASAL1, TEX44, TTBK1, CLDN23, DAD1, GAP43, PLXNA2, TUBB2B, MROH1, ADPRHL1, ASIP, GALNT18, SEC63, PJA1, CDC14C, ANKS4B, ABHD4, SCARA5, NLRP1, LYZL4, SRSF8, SPINK14, MMP12, GUCA1B, DEFA5, EMILIN3, IGFL1, PALM2AKAP2, TAF1B, ADGRL1, ENHO, SLC35G3, ELK3, RASGEF1C, FOXF1, SRSF6, WDR4, GPAM, GCNT3, TIPE3, GABBR2, NR2F2, ASS1, CTSB, PLEKHA1, SAMD9, PLPP3, ACKR3, OTOP1, MYO7A, TIAM1, VWA5B1, CFAP74, SKA1, SPAG1, PDRG1, ATP2B2, STMND1, TNS3, NPAS2, UBE2E2, SOD3, MOXD1, TMPRSS2, SYDE2, PMEPA1, MYT1L, TRIM29, GATA5, NNAT, AQP12A, RNF39, ROR2, SP8, BOD1, GFY, NCS1, ABCG5, PDIK1L, ASIC1, KCTD15, FBXO7, WIF1, TCF15, NRBF2, DOK7, SRCIN1, KLHL29, MYH13, ETV4, DENND2B, PFDN4, HECW2, AFTPH, TSC22D1, SLC7A5, MACROH2A2, HID1, DEFB1, ADRA1B, FOXQ1, EIF5, DOCK9, DPYSL5, AHRR, PABPC3, CHN1, TENT5C, ALDH1A3, UBE2T, SPNS3, GINS3, REEP5, NUDT18, FST, FOXD2, GDF7, NUAK2, SELENON, FAM135B, PRRX2, EPHA8, ALOX5AP, SLC22A23, CSNK2A3, PTPN13, ZFP36L1, ZNF185, MRM1, CHRNA1, RDH14, RBPJ, AFAP1, TANC2, NRP2, DSP, MTBP
Column: cr20161x8.xlsx-2S_MIL4_spec_Ep-Unnamed_13

Genes (266): CHDH, PTPRM, ZC3H18, SPRED1, FJX1, PPP1R14C, FCHO2, INSIG2, RGS9, FCGBP, IL36A, ANO3, MAF, ANKS4B, ZNF536, EML5, HRH2, PID1, ARHGEF12, ZNF311, GTPBP6, PAX2, NMNAT2, KCNG1, CNTNAP5, FAM161A, TNP1, SOD3, MAP6, GINS3, UBE2W, PAK3, TFAM, C9orf72, EHF, APOD, CRISPLD2, CYP26A1, BTRC, TNNT2, GFPT2, STAB2, GOLGA7B, CDH20, SLC46A1, INSM1, ZNF678, SERPINA6, PDPN, TMEM126A, PREP, PLA2G2D, PLPP3, PAX9, RNF130, STH, PLXNA1, VOPP1, SLC25A37, CSNK1E, ARMC2, FLT1, PPFIA2, EPB41L3, SLC25A10, CACNG3, RGMA, SV2B, CPLX2, CNPY1, MAFB, STXBP6, ZNF521, OR4N4, S100A7, CEACAM18, DDR1, C3orf52, LTBP1, MMD, APOH, CSF2, UNC45B, PCSK6, SYT2, SPRY2, TUT7, BLOC1S2, FGF13, NAPG, GLDN, NDUFV2, RBM20, CLU, TECTB, TIPE1, STRA8, SPACA3, PCDHB1, RHPN2, TCIM, TRIM56, PEX5L, SLC41A1, DMRTA2, CARHSP1, IRGC, CUX1, STMND1, STEAP1, C11orf96, POMC, NDRG4, SMNDC1, DUSP8, COMMD9, ATP2B2, COL1A1, ZNF322, TACR1, OPCML, C17orf67, GLI3, COPS8, SLC44A3, CDKN2B, MN1, SIRT6, TMEM270, ALOX5AP, ELF5, BNIP3L, NRBF2, IDO2, ARNT2, IGFBP5, PDGFRA, CFAP58, DLK2, PDE4C, GGTA1, ANO2, NEO1, HIPK3, C1QTNF1, DPP10, SP6, SGPP2, C10orf67, CEACAM1, CNGA3, NECTIN1, CLIP4, TULP1, PYY, LACC1, RP1, THBD, STEAP3, PRDM12, IL24, PTK2, CTTN, SLC9A4, EMP2, ACP4, COL6A2, SYPL1, CCL3L3, PTH1R, GBX2, KIRREL1, CLYBL, CYP3A5, PRR18, FH, ACKR3, PRKAG2, TTC34, TFCP2L1, ARL4C, COPRS, GJA3, EXT1, OR2AT4, AK8, ZNF608, ATP2C2, OPA3, MEX3D, NRP2, TLE3, FBXO11, AFDN, COL6A5, EEF2K, LRRC38, PLAT, PTGS1, OAT, TBX3, DNER, PRSS48, CEACAM8, PRDM2, HPF1, TM2D3, ERRFI1, TMEM263, PSD3, SLCO4C1, RAP1GAP, SLC45A3, ENTPD4, JCAD, GGACT, PAMR1, LYPLAL1, AQP12B, HS3ST2, TRIM36, SHANK2, SPRY4, PRTFDC1, RASSF6, DAP, FBLN1, FKBP6, FAM20A, ALPK2, ADCYAP1R1, PKP1, TRPV4, ABHD4, ID3, MB21D2, ALDH1L1, PDGFB, LY86, LYPD1, FGF1, CBX6, FAM241A, GDA, FOXB1, LGR6, LAMB1, GHSR, MUC22, PBX1, STC1, DGCR6L, RFK, MAP4K4, TMPRSS6, CAPN13, EXOC2, RPS6KA2, FOXD4L1, PTGER2, PRB1, WWTR1, HMX3, CERS3, ABCC12, UBE2T
Column: cr20161x8.xlsx-2T_MTPP_spec_Ep-Unnamed_13

Paper: PMC4746609 (part 4 of 7)
